Paper: PMC8481786
Gene lists read by software from the paper's tables and supplementary files (Rummagene). Names were converted to human gene symbols, whatever the organism studied; row order is not kept.

Column: fphar-12-744826.nxml--Common_name
Caption: Seventy-four common targets were shared between the potential anlotinib targets and lung fibrosis-related targets (**Table 4**)  Common targets shared between the potential anlotinib targets and lung fibrosis-related targetsEPHA3TIE1CACNA2D1ERBB4MAP3K8ERN1MST1RFGFR4EPHA7MAP2K5RIPK2DDR2ACVR1BDDR1MAP4K2EPHA1EPHB6ERBB3EIF2AK1MAP3K19AKT2PRKCGAKT3PIM1PIM2JAK1DPP8DPP9PDE4BPRKCICDK2CDK1CCNT1TERTSLC8A1GNRHRAOC3
Genes (99): GNRHR, TNIK, TEK, STK10, FGFR3, FGR, CDK1, STK33, CSF1R, BTK, FRK, EGFR, TAOK2, CSNK1E, CDK2, AOC3, LTK, MAP3K19, ERBB3, PLK4, MAP3K8, PIM1, ACVR1B, CACNA2D2, ABL2, MET, FLT4, PRKCI, EPHA3, PIM3, PTK6, GAK, MAP2K5, AKT2, STK4, FLT3, DDR1, ERN1, DPP9, MAP4K4, DDR2, SLK, FGFR1, MERTK, PIM2, PRKCG, PDGFRA, BLK, EPHB4, YES1, TERT, HCK, STK26, LCK, ABL1, RIPK2, LYN, MAP4K3, SLC8A1, SIK2, CACNA2D1, AKT3, MAP4K2, TYRO3, FGFR4, MAP4K1, TGFBR1, FYN, AXL, EPHB6, EPHA7, AURKB, STK35, RET, EIF2AK1, AURKC, EPHA6, FLT1, JAK1, ALK, EPHA1, MINK1, TIE1, CCNT1, MST1R, MAP4K5, SRC, FGFR2, TAOK3, ERBB4, KDR, DPP8, PDE4B, ACVR1, MAP2K2, PDGFRB, ERBB2, KIT, EPHA8

Column: fphar-12-744826.nxml--Gene
Genes (37): PDGFRA, FYN, BTK, MERTK, FGFR1, RET, FLT4, STK10, BLK, ABL1, STK4, FGFR2, KDR, SRC, FGR, PLK4, MET, ALK, LYN, PDGFRB, TGFBR1, AURKB, ACVR1, YES1, FGFR3, ERBB2, HCK, CSF1R, ABL2, AXL, FLT3, TEK, KIT, EGFR, FLT1, SLK, MAP2K2

Column: fphar-12-744826.nxml--Gene_1
Genes (37): GNRHR, RIPK2, EPHA3, AKT2, EIF2AK1, CDK2, ERBB3, MAP2K5, PRKCG, PIM2, CDK1, MAP4K2, SLC8A1, MST1R, AKT3, ERBB4, PRKCI, CCNT1, AOC3, FGFR4, PDE4B, ERN1, PIM1, CACNA2D1, TERT, TIE1, EPHB6, DPP8, EPHA7, EPHA1, DPP9, DDR1, MAP3K8, ACVR1B, MAP3K19, JAK1, DDR2

Column: fphar-12-744826.nxml--Gene_2
Genes (312): CDK6, NAT2, ITGB3, BBS12, MYRF, DOCK6, EPO, TAC1, HSPA4, MAP1B, BLOC1S3, NPC2, ESR2, EDNRA, SHC1, DEFB4A, ERBB4, VDR, GATA1, KDM4C, IKBKG, MMP3, XPNPEP3, ARHGAP31, MAP2K4, NPPA, GATA2, IL2RB, PSMB3, RAC1, HSPA5, IREB2, PRSS8, C4A, FAT4, LRRC56, AFF4, ATP4A, DHCR7, HBB, ACD, ASCL1, UCHL1, H2AX, MMP8, AFP, DMD, TP63, UBC, PSMA4, AKR1B10, CYP2D6, CEP55, SELE, IFIH1, DNAI2, ITGA2, PSMD2, TFAP2B, TRAF6, BAD, SPPL2C, TFR2, PROM1, MAGEA1, NPHS1, SOCS3, E2F1, IL33R, INSR, PDE4A, CDH2, LAMA1, ADIPOQ, ICOS, CFLAR, HLA-G, DERL1, CPLANE1, AKT3, CCR5, ACHE, CLDN1, FCGR3B, CDX2, IL12A, TNFRSF10A, PRKCA, TBX1, ITGA5, SNAI2, NCF2, FGA, SLC6A4, DYNLT2B, WNT7B, TPM2, PMM2, EPX, TF, MYH6, RYR2, MXRA5, CSF1, SST, ZNF423, IFT88, ABL1, CHUK, TNFAIP3, FABP4, MUSK, SIRT3, DIABLO, RAG1, SKIC2, AURKB, ABCG2, DLL4, PDPN, DCN, PIEZO2, COL2A1, DNAAF3, SOD1, CCNE1, BBS9, BLOC1S6, RXRA, DNMT1, PI3, CDK1, PXN, DNAAF5, IL3, ODAD1, LPO, RPS6KB1, CLCN2, CMA1, RSPH9, CCDC40, TRIP11, GRB2, ASXL1, SGK1, AVPR2, DICER1, NBAS, CASP1, KRT13, TKT, ARAF, LNX1, NHERF2, FOXE1, RPS27A, CCNB1, CDK5, ENO2, COL4A2, ADA, SCGB3A2, LAMA4, HOXD13, EZR, CD80, PSMC4, PKD1L1, MAPK14, BBS10, ACVR1, GDF2, RIOX2, CTCF, KRT8, HLA-DQA1, MUC6, CDK2, COL4A3, EPCAM, P2RX7, TUG1, ENTPD1, PLA2G1B, ALG9, RPL5, ARG1, HSPD1, PIK3CB, HDGF, GATA6, INTU, ADORA2B, TAP1, FLT4, PSMD4, IL12B, BBIP1, JAK3, CEP104, UMOD, ADCY10, PRKAG2, PRDM10, TMEM107, TRIM21, CHIT1, ATF6, BCL2L11, PRODH, IGF2R, PTGER4, ERF, KITLG, GJA5, FADD, MSLN, TET2, HNF1B, TUBB1, F2R, B2M, BCL10, PLCG1, GJA1, CXCR5, CANX, SLC17A5, IL15, ASL, LGALS3, DNAH8, CTSB, DNMT3B, MAP3K8, BTK, RBPJ, RSPO2, ADORA1, RXRB, MAGEA4, BMP7, BMP4, RSPH1, IDUA, DAB2, TUBB2B, S100A1, GLA, BAP1, AXIN2, SLC26A9, SIRT1, NPC1, SERPINB3, PLK1, P2RY2, FGF10, PMS2, MMP14, COMT, LRBA, DNAAF1, MAP2K7, PTX3, LAT, ILK, RAD51, DEFB1, LAMA5, MYBPC3, FOXP1, SKP2, CCNA2, SLC9A3, SERPINB1, CCDC39, ITGAV, EGR1, SLC7A7, NR3C1, EPOR, CYP3A4, IFI27, SCARB2, MT-CYB, HSPB1, KATNIP, APOB, MKI67, MAGEA3, TBX20, PRKAA1, BAK1, JPH2, VCP, ETS1, EIF2AK3, HJV, IFNA1, HDAC9, HSPA8, PTK2B, NLRP3, C1S, CA4, VWF, ITGA2B, KLF6, LRP1B, NHERF1

Column: fphar-12-744826.nxml--Gene_3
Genes (247): TOP2A, SH2D1A, LSM1, DERL2, AGL, NRG1, TNFRSF6B, F2RL1, HBA2, PRF1, KRT5, PLA2G6, PPARA, NR3C2, NAGLU, PRSS2, DNAJC5, PSMA5, CRYAB, ADM, DNAAF2, IL16, CCL7, HNMT, PRKG1, IFT20, MYL3, IFNGR1, NTS, PSME2, DEFB103B, CCL26, PSMC5, PRKG2, SLCO2A1, CST3, FSTL1, PIK3R3, CD69, PGR, RAB11B, SBDS, GBE1, LTBP4, PSMB5, EP300, COL11A2, CCKBR, LAMP1, SPRY2, SKIC3, CTAG1B, FGF9, PSMD12, ABCC3, PDE5A, NFKB2, AHR, PF4, MAGEC2, IL7R, NEB, GLIS3, DLK1, GUSB, RNF185, PSMA3, MME, MYL1, MT-CO2, DNAL1, JAK1, NIPBL, NCOR1, TARS1, RSPH4A, PSMD11, KIAA0319L, TFRC, SDC1, SUFU, EPRS1, TNFSF11, RIPK1, HSPH1, UBE2L3, CS, PIK3R2, CLCN4, CD40, GALC, RAG2, AR, PLOD2, CD14, MAD1L1, FOXM1, UTP4, RNF5, MYL2, PTGS1, DZIP1L, POT1, TPM3, GSTT1, WDPCP, TRAF2, MCM4, PDE10A, PSMD14, POMC, APOA1, COL4A5, PRKCI, GC, TNFSF13B, RECQL4, CD82, PLA2G7, SELL, NOS1, CASR, PSMC6, GPSM2, TCF7, PPBP, PIK3CD, GADD45B, SH2B3, REG3A, CASP10, PSMA2, IL13RA2, TLR6, PLCZ1, TNFRSF11B, MLH1, GAST, PSMD7, PSMD1, PSMD3, PLAT, ZEB1, SERPINF2, IFNB1, DRC1, AIRE, TPM1, VTN, GSR, CSF3R, LZTR1, PRKCB, VPS45, LAMA2, DNAH9, KRT20, PDE4D, ABCF2, KNG1, FOS, CYP3A5, FKRP, CYSLTR2, PRL, STMN1, HSD3B7, NOTCH2, PSMB4, PSMA7, ERLIN1, CEP57, TALDO1, GOPC, MSR1, MT-ATP6, SCN5A, CHAT, PSMB1, ASCC1, CYP27A1, KCNJ1, TBX4, TLR7, PCNA, CEACAM1, CALB2, LAMC2, CREBBP, ADK, TNC, GUCA2A, ERLIN2, PIK3C2A, FIP1L1, TYMS, KIF3A, SDHB, TRPC6, PSMC2, CREB1, E2F2, TRPM4, GADD45G, EPAS1, GPRC5A, PSMB2, DLL1, IGHMBP2, CD86, CD81, RASGRP1, PSMD8, DNAAF19, FBL, TLR1, PHKG2, IL4R, VCL, PLCG2, BGLAP, E2F3, IFNA2, MUC7, EOGT, CTSL, CD22, ERCC5, CLCN3, RETN, PSMA8, F5, CHGA, MYCL, IL6R, IL11, LEPR, IFNAR1, PSAP, PLA2G2A, FBLN5, ANTXR1, PHB1, MYH11, NR5A1, PSMC3, MB
